Source: Rummagene, which extracts columns of genes from supplementary tables. Genes are given as human symbols even where the study used another organism, and not in the table's order.

Genes (109): AXIN1, TUBB4A, MT-CYB, MT-CO1, PSMB7, CYC1, ADRM1, BID, SLC25A4, BRAF, WNT1, CSNK2A1, APH1A, APC2, PSMB2, PSMA2, UQCRB, MT-ND1, FZD4, MT-CO2, PIK3R1, NDUFV3, INSR, DVL3, LRP1, BACE2, MT-ATP8, COX6B1, ITPR3, FAS, PPP3CA, MT-ND5, KRAS, ULK1, PPIF, NFKB1, HRAS, MT-ND4, WNT5A, ATF4, NDUFB11, MT-ND2, PTGS2, CASP3, MAPK8, FZD8, AKT2, PLCB4, KIF5C, ADAM10, APC, UQCR10, PSMD14, PSMD8, IRS2, CHUK, CALM1, NDUFA3, TUBB2A, TUBA1C, WIPI2, CSNK1E, FZD9, CHRM1, FZD3, PIK3CA, NRBF2, GRM5, NDUFS2, ULK2, GRIN2B, PLCB3, CSNK1A1, RB1CC1, ATP2A2, ATP5PO, FZD2, MAPT, NDUFB4, WNT9B, MT-ND3, PSMC6, COX8A, ATP5F1B, IDE, PSMC4, PSMD11, PSENEN, CHRNA7, MT-ATP6, NOS1, MT-ND4L, TUBB, COX7A2L, MAP2K7, FADD, IL6, WNT9A, ERN1, UQCRH, APAF1, MAPK1, WIPI1, ITPR2, NRAS, PSMA4, PLCB1, PSMB3, CALM3
Column: pone.0329056.s004.xlsx-Combined-hsa-let-7a-5p

Genes (111): PSMD11, PSMD8, ULK1, COX6B2, MT-CO3, WNT9A, NDUFA12, NDUFB11, TUBB, PSMB2, UQCRB, CALM1, PIK3CA, SLC25A4, PSENEN, DVL3, AKT2, PLCB4, MT-ATP8, PSMD9, TUBB3, UQCRH, MAPT, DKK1, WIPI1, WNT5A, CHUK, RB1CC1, INSR, COX8A, ATP5PO, COX6B1, APH1A, NRAS, ATP5F1B, APC, IRS4, WNT9B, LRP1, CALM3, MT-ND4, WIPI2, MT-ATP6, BRAF, MAP2K2, PLCB1, ULK2, CSNK1E, PLCB3, TUBA1B, CHRNA7, MT-ND1, ITPR2, NDUFA10, NOX4, NDUFB4, PTGS2, LPL, ADAM10, MT-ND5, PPP3CA, CSNK2A1, IDE, FZD3, APC2, NDUFA3, IL6, NRBF2, MT-ND4L, ATP2A3, PPID, TUBB2A, MT-CO1, MT-CO2, TUBA1C, MAPK8, PSMC4, MAP2K7, FAS, ATF4, ATP2A2, MAPK1, PSMB5, FZD4, CHRM1, BACE2, HRAS, IRS2, WNT5B, APAF1, FZD2, CASP3, KIF5C, COX7A2L, COX7B, TUBB4A, MT-ND2, TUBB6, PSMA4, GRIN2B, UQCR10, PSMB3, NDUFV3, FZD8, FZD9, WNT1, GAPDH, NOS1, GRM5, TUBB4B, ADRM1
Column: pone.0329056.s004.xlsx-Combined-hsa-let-7b-5p

Genes (85): COX6B1, WIPI2, KIF5C, CHUK, APC2, CHRM1, WNT9B, PTGS2, MT-CO1, RB1CC1, CSNK2A1, DVL3, CASP3, MAPK1, NDUFB4, PSMA2, ULK1, TUBB2A, WIPI1, WNT1, FAS, IL6, CALM3, AKT2, BACE2, TUBB4A, UQCRB, NRAS, IDE, MAPK8, PPIF, MT-ND4, ATP5F1B, XBP1, MAPT, WNT5A, ITPR2, UQCRH, CSNK1E, NRBF2, UQCR10, NDUFV3, INSR, PSENEN, MTOR, PSMD11, NOS1, GRM5, SLC25A4, MT-ND5, MT-CO3, ATP2A2, FZD3, FZD4, IRS2, COX8A, MT-ND1, WNT9A, MAP2K7, GRIN2B, COX7A2L, LRP1, PSMD8, CALM1, CHRNA7, ADAM10, FZD9, PSMB2, MT-ND2, NDUFB11, ADRM1, ULK2, APC, MT-CO2, MT-ATP6, PPP3CA, PLCB1, ATF4, MT-ND4L, FZD8, APAF1, TUBA1C, FZD2, PIK3CA, PSMB3
Column: pone.0329056.s004.xlsx-Combined-hsa-let-7c-5p

Genes (75): CAPN1, CHRM1, CSNK1A1, MAPK1, WNT9B, MT-ND1, CSNK1E, AKT2, ATP2A2, APAF1, CASP3, NOS1, BRAF, COX4I1, MT-ATP6, MAPT, WNT9A, MTOR, CALM1, PPP3R1, FZD4, ULK2, MT-CO3, WIPI1, PSMB3, APC, PSMC4, IRS2, ITPR3, RB1CC1, PSMB7, MT-ND5, GRIN2B, TUBB, CSNK2A2, MT-ND3, INSR, CHRNA7, FADD, COX8A, FZD3, SLC25A4, MAPK8, WNT1, MT-ND2, MAP2K7, PIK3CA, MT-ATP8, CSF1, AKT3, FZD1, KLC2, CHRM3, PSENEN, CSNK2A1, PSMD12, DVL3, APH1A, ADRM1, TUBB4A, LRP1, PPP3CA, FZD9, ATP5F1B, XBP1, BACE2, IDE, COX6B1, WIPI2, FAS, PSMC3, APC2, CHUK, TUBB2A, NRAS
Column: pone.0329056.s004.xlsx-Combined-hsa-let-7d-5p

Genes (82): PSENEN, NDUFS5, ITPR2, UQCRB, MT-ND1, ADAM10, PLCB1, AKT2, SLC25A4, MAP2K7, PIK3CA, MT-ND3, PSMB3, NDUFV3, PPP3CA, KIF5C, FZD4, ERN1, MT-ND5, CDK5R1, IL1A, KIF5B, TUBA1B, TUBB4A, MT-ND2, TUBB, NOS1, FZD3, TNFRSF1A, MT-CO3, PTGS2, APAF1, NRAS, ATP2A2, COX8A, MT-ATP8, WNT9A, UQCRH, PSEN1, CHUK, TUBB4B, RB1CC1, APC2, WNT9B, GRM5, TUBB2A, ADRM1, LRP1, SLC25A6, NRBF2, PSMB2, WNT5B, CALM1, CHRNA7, CSNK2A1, GRIN2B, IRS2, IRS4, PPIF, FZD9, MT-ATP6, MAPK1, WNT1, MAPK8, COX6B1, DVL3, PSMA6, BACE2, MT-CO1, MT-ND4, FZD2, FAS, UQCR10, WIPI2, NDUFA3, GAPDH, ULK2, CASP3, PSMA4, PSMC2, PSMD2, INSR
Column: pone.0329056.s004.xlsx-Combined-hsa-let-7e-5p

Genes (74): GRIN2B, MAPK8, WNT1, TUBB4A, MT-CO1, ATF4, NDUFB4, WIPI1, INSR, FZD8, WNT9B, NRBF2, PSMA2, LRP1, PSMD11, COX6B1, MAP2K7, GRM5, PSENEN, CASP3, CHRM1, PIK3CA, TUBA1C, PLCB3, PSMB3, PPP3CA, TUBB2A, ITPR2, FZD2, PSMB2, PTGS2, CHUK, IRS2, COX8A, BRAF, PSMD12, IDE, NDUFV3, CSNK2A1, MT-ATP6, ADRM1, DVL3, PLCB4, FZD9, KIF5C, MAPK1, FZD4, UQCRH, ULK2, APAF1, PSMA4, BACE2, NRAS, APC2, NOS1, CALM3, UQCR10, APH1A, CALM1, MAPT, ATP2A2, AKT2, APC, FZD3, CHRNA7, WIPI2, PPIF, CSNK1E, WNT9A, ULK1, SLC25A4, NDUFA3, FAS, UQCRB
Column: pone.0329056.s004.xlsx-Combined-hsa-let-7i-5p

Genes (90): PSMD6, FZD5, TUBB6, LRP6, RTN4, ADAM10, COXFA4, FADD, KLC2, PPP3R1, ARAF, GNAQ, NDUFS1, TNF, DVL3, APC, IDE, PIK3CB, FZD3, DDIT3, GAPDH, ERN1, GRIN2A, GRIN2D, AKT1, CASP8, TUBB, NRAS, SLC25A4, SDHC, MAP2K2, CAPN1, TUBB2A, MT-ND5, TUBB4A, PSMB7, PPIF, PLCB1, FZD8, WNT2B, ULK2, MAPK9, FZD6, IL6, NDUFA3, KIF5C, AKT3, PIK3CD, NDUFC2, MAPK1, AKT2, IRS1, RAF1, PSEN1, CALM2, COX4I1, SNCA, CASP9, MAP2K7, PSMA4, ATF6, KIF5B, PIK3R3, WNT5A, ATP5PB, IL1B, RELA, CAPN2, PSENEN, FZD2, MAPK10, WNT8B, CALM1, MT-ATP6, GRIN2B, INSR, BACE1, BAD, SDHB, KRAS, IRS2, EIF2AK2, VDAC3, CSNK1E, CALM3, PSMD12, VDAC1, MAP3K5, AMBRA1, DKK1
Column: pone.0329056.s004.xlsx-Combined-hsa-miR-7-5p

Genes (89): NDUFS1, CSF1, AKT3, PPIF, ATP2A2, APC, CALM1, MT-CO3, WNT10B, CDK5R1, ADAM10, AXIN2, CSNK1A1, ITPR1, PSMC2, WNT4, LRP5, PSMD1, WNT9A, KRAS, VDAC3, EIF2AK2, CSNK2A1, NOS1, NDUFA12, NFKB1, ITPR2, CSNK1E, GNAQ, MAPK8, KIF5C, GRIN1, BACE2, CHRM3, PSMB5, PIK3R1, CHUK, MAPK9, TUBB2A, BACE1, WNT3A, FZD6, MT-ND5, RAF1, LRP6, IKBKB, MT-ND4, ATG13, WIPI2, MAP2K1, IRS1, GSK3B, PSMA5, KIF5B, FZD4, PSMB3, TUBA1A, WNT2B, APP, DVL3, ATP5MC3, RTN4, TUBA8, KLC1, UQCRH, ATG14, WNT7A, PSMD2, MME, FZD9, ATG2B, PSMD7, TUBB, KLC2, KIF5A, BECN1, CTNNB1, NAE1, TUBA4A, PPP3R1, RTN3, IRS4, PIK3CA, ATF6, GRIN2B, ATP5F1B, PSMC4, APH1A, INSR
Column: pone.0329056.s004.xlsx-Combined-hsa-miR-15a-5p

Genes (84): ATG13, BACE2, MAP2K1, MAPK8, EIF2AK2, FZD4, CTNNB1, TUBA4A, BACE1, CALM1, FZD6, ADAM10, WNT7A, GRIN2B, WNT2B, CSNK1E, CHRM3, CSF1, GNAQ, RAF1, CSNK2A1, APP, KLC1, WNT10B, WNT9A, VDAC3, FADD, AXIN2, PPP3R1, TUBA1A, DVL3, KLC2, APBB1, TUBB, ATP5MC3, RTN4, INSR, ATG14, APH1A, PSMB5, NAE1, PPIF, KRAS, CSNK1A1, KIF5A, FZD9, BECN1, PSMA5, RTN3, GRIN1, MME, PIK3CA, WNT3A, ITPR1, KIF5C, PIK3R1, ATP5F1B, LRP6, IKBKB, CDK5R1, MAPK9, KIF5B, IRS4, TUBA8, AKT3, APC, GSK3B, VDAC2, PSMC2, WIPI2, ITPR2, NOS1, ATP2A2, TUBB2A, IRS1, MT-CO3, PSMD7, ATF6, NDUFS1, MAPK1, CHUK, UQCRH, WNT4, MT-ND5
Column: pone.0329056.s004.xlsx-Combined-hsa-miR-15b-5p

Genes (140): MAPK3, PSMD7, RTN3, CDK5, PSENEN, WNT10A, IL1A, WNT5A, IKBKB, NDUFS1, TUBB4B, PSMC6, CASP8, VDAC1, FZD9, WNT7A, MAP2K2, RELA, WNT9A, TUBB2A, WNT3A, AGER, APAF1, GSK3B, CTNNB1, ITPR1, MT-ND4, GRIN2B, CSNK1A1, ATP5F1A, CHRM3, ATG13, CSNK2B, MAPK8, ATG14, PSMD12, AKT3, PSMA5, BRAF, PSMD14, PTGS2, MAP2K1, RTN4, PIK3R1, PSMD8, TUBA1A, BACE1, NCSTN, LRP6, KIF5C, DVL1, EIF2AK2, PSMA1, GRIN1, PPIF, KLC2, MAPK9, UQCRH, PPP3R1, CDK5R1, FADD, BACE2, FZD6, IL6, NRBF2, WNT2B, IRS1, MT-ND2, CALM3, APH1A, PSMD9, PSMD11, APC, MAPK1, ULK1, MT-CO3, ADAM10, FZD1, CYCS, FAS, AXIN2, MME, MT-ND1, MCU, KIF5B, CSF1, ATF6, INSR, NDUFA9, PIK3CA, DDIT3, ATP2A2, DVL3, MTOR, ATP5MC3, CALM1, COXFA4, IDE, TUBB3, WNT4, KRAS, CSNK2A1, TUBB6, TUBA8, RAF1, WNT1, IRS4, DKK1, NOS1, WNT5B, VDAC3, WNT10B, NFKB1, TUBA4A, NDUFA12, FZD4, GNAQ, MT-CO2, MT-ND5, PSEN1, TUBA1C, MT-ND3, TUBB, PSMC2, PSMB5, SLC25A6, WIPI2, ATP5F1C, ATP5F1B, KIF5A, CSNK1E, MT-CO1, ITPR2, PSMC1, NAE1, BECN1, PLCB4, CHUK, APP, KLC1
Column: pone.0329056.s004.xlsx-Combined-hsa-miR-16-5p

Genes (90): FZD3, TNF, CSNK1A1, MT-CO1, ATP2A2, WNT5A, FZD6, ATG2B, NRBF2, MT-ND2, MT-ND5, AKT3, PIK3CA, VDAC1, CASP9, MAP3K5, NDUFA10, MAPK9, WNT9B, APAF1, PPP3R1, COX7B, ATP5F1B, PSMC1, COX7A2L, FZD9, ATG14, GRIN2B, ULK1, AKT1, EIF2S1, MT-ND1, CSF1, KIF5C, KLC1, APH1A, AMBRA1, PIK3R1, CASP8, LRP1, NRAS, PPP3CA, MT-ND3, FAS, PSEN1, BECN1, PSMB5, PSMD4, MAPK1, FZD4, SDHA, MAPK8, NDUFS2, APP, UQCRFS1, PLCB1, RB1CC1, MT-CO3, ADAM17, NDUFA6, FADD, CYCS, BID, SLC25A5, MT-ATP6, GAPDH, KIF5B, PIK3C3, MT-ND4, TUBB4B, COX6B1, ATG2A, KIF5A, PSMA1, CALM1, MTOR, WIPI2, RTN3, COX8C, PIK3R3, BRAF, MT-CYB, BACE1, LRP6, PSMB3, GSK3B, GNAQ, MT-CO2, PSMB1, PSMB6
Column: pone.0329056.s004.xlsx-Combined-hsa-miR-17-5p

Genes (43): BECN1, CSNK1A1, COX8C, WIPI2, FZD6, AKT3, ATG14, PSEN1, MAPK8, COX7A2L, TUBB4B, LRP1, EIF2S1, ATG2A, WNT9B, APH1A, ULK1, PLCB1, MAP3K5, FZD4, GRIN2B, APP, PSMC1, MAPK1, PPP3CA, VDAC1, MAPK9, PIK3R3, COX6B1, ATG2B, KIF5A, CSF1, FZD9, PIK3R1, PSMB5, BID, PPP3R1, RB1CC1, AMBRA1, ATP2A2, CASP9, CYCS, FZD3
Column: pone.0329056.s004.xlsx-Combined-hsa-miR-20b-5p

Genes (105): LRP1, CASP8, CAPN1, GRIN2A, MAPK8, CALML3, IRS1, CDK5R1, NRAS, NRBF2, CALM3, GRIN2D, CTNNB1, NDUFC2-KCTD14, NDUFV1, WNT3A, PIK3CA, PSEN1, MT-ND4, MT-CYB, GSK3B, RB1CC1, CSNK1A1, PIK3R1, DVL2, PIK3CB, ATP5F1A, GRIN2B, TNF, MAPK10, KRAS, BACE1, INSR, WNT1, NDUFA8, VDAC1, BRAF, WNT11, FZD7, MT-ATP8, PSMA8, NDUFS2, MT-ND4L, PLCB4, ATP5MC3, BID, MAPT, FZD5, DKK2, CSF1, ATP2A2, WNT9A, APAF1, MAPK3, ATP5F1E, GAPDH, IL6, MTOR, WNT8B, SNCA, MT-ND5, MT-CO1, PSMA1, PIK3R4, MAPK1, PPIF, FADD, XBP1, CACNA1C, WNT2B, VDAC3, MAP2K2, LPL, PPP3R2, KLC1, FZD9, TUBA4A, TUBB4B, BACE2, NDUFV3, WNT9B, AXIN1, GNAQ, ATG101, DKK4, WNT8A, NDUFA11, NFKB1, FZD3, LRP6, NDUFS4, MAP3K5, MAP2K7, APC, WIPI2, FZD4, RTN4, GRM5, PIK3R3, AKT1, KIF5B, NDUFC2, DKK1, TUBB2A, PPP3R1
Column: pone.0329056.s004.xlsx-Combined-hsa-miR-27a-3p

Genes (77): WNT5A, XBP1, MT-CO2, MT-ND2, PIK3C3, FZD6, RB1CC1, KIF5B, NRBF2, PSMC1, MAPK9, TUBB4B, ATP5F1B, ULK1, APH1A, CSNK1A1, WNT9B, CSF1, MAPK8, MT-CO3, SDHC, MT-ATP6, PSEN1, FZD9, PSMB5, GAPDH, UQCRC1, CASP9, AKT3, DVL3, EIF2S1, CASP8, PSMA7, MT-ND4, BID, MT-ND3, WNT2B, FZD4, MAP3K5, COX7A2L, ATG2A, CALM1, FZD3, CYCS, PPP3R1, MAPK1, APP, PSMB4, PSMD4, PIK3R3, GSK3B, ATG14, ATG2B, MT-ND1, COXFA4, BRAF, KIF5A, PIK3R2, WIPI2, PSMA4, AMBRA1, VDAC1, NDUFA6, PSMD11, BECN1, COX6B1, ATP2A2, PPP3CA, LRP1, NRAS, MT-ND5, COX8C, PIK3R1, NDUFS2, PLCB1, GRIN2B, APAF1
Column: pone.0329056.s004.xlsx-Combined-hsa-miR-93-5p

Genes (72): MT-ND2, PSMA3, CSF1, MT-ND4L, FZD4, PSMD12, DVL3, MAPK8, CASP9, CSNK1A1, WNT9B, PPP3R1, FAS, APH1A, MT-CO2, EIF2S1, IRS2, PSEN1, PIK3C3, CASP8, BECN1, AKT3, PSMB4, CALM1, BID, PSMB2, KIF5C, FZD3, MT-CO1, IRS1, ATG14, CYCS, ULK1, GRIN2B, ATG2A, PSMB6, RTN4, UQCRFS1, COX7A2L, NRAS, UQCRQ, MAPK1, PIK3R1, CSNK2A1, APP, MAPK9, VDAC1, CYBB, NRBF2, PLCB1, NDUFS2, RB1CC1, COX8C, ATG2B, CASP7, APAF1, FZD6, AKT1, PPP3CC, SLC25A5, TUBB4B, KLC1, KIF5A, APC, KIF5B, FZD9, PSMB5, COX6B1, ATP2A2, MAP3K5, BRAF, COX8A
Column: pone.0329056.s004.xlsx-Combined-hsa-miR-106b-5p

Genes (90): MCU, AKT3, PTGS2, IRS2, COX5A, PIK3CB, KLC1, RAF1, BRAF, ATP5MC3, PIK3R1, ATP5F1A, CHUK, WNT10B, PSMD11, CALM3, CHRM3, TUBA8, CSNK2A1, RYR3, ATG13, APP, RTN4, MAPK1, PSMA5, NDUFS8, LRP6, KLC2, APC, LRP1, ATP5MC1, IRS4, BACE1, KIF5B, ATP2A2, GNAQ, ULK1, AXIN2, PSMB1, TUBA1A, IRS1, KIF5A, WIPI2, PSMD1, APH1A, TUBB, BECN1, IKBKB, FZD4, MAP2K1, DVL3, NRAS, PIK3R2, ATG14, FZD9, CSF1, WNT5A, MTOR, NOS1, TUBB2A, WNT2B, FRAT2, ATF6, TUBA4A, CALM2, BACE2, WNT7A, PPIF, WNT3A, TNFRSF1A, NDUFC2, WNT4, EIF2AK2, CALM1, GSK3B, CSNK1E, CTNNB1, UQCRH, CDK5R1, NDUFA12, PSMD7, INSR, ERN1, KRAS, APBB1, KIF5C, MAPK8, GRIN1, TUBB4B, FZD6
Column: pone.0329056.s004.xlsx-Combined-hsa-miR-424-5p

Genes (254): EIF2S1, NDUFS4, RTN4, CSF1, ADRM1, ATP5F1E, KLC2, IL1B, NOX4, MAPK8, NRAS, PSMC1, CHUK, UQCRFS1, CALML3, LRP5, TUBB2A, PSMA7, CSNK1A1, MAP2K7, MAP3K5, MT-ND2, KIF5C, FZD1, COX4I1, APH1A, IL6, SLC25A6, TUBA1A, CSNK2A2, MAPK9, TUBB4A, WNT10A, COX6B2, WNT8B, IRS2, PSMC4, COX7A2L, MAPT, PSMD9, PSMD11, SLC25A5, MT-ATP6, NDUFA3, MTOR, CSNK1E, ATP2A2, COX5A, CTNNB1, RELA, APP, TUBB4B, NDUFA8, AKT3, MT-CO3, LRP1, KRAS, CDK5R1, TNFRSF1A, RAF1, LRP6, NDUFA10, ATP5PO, DVL1, VDAC1, PIK3C3, PIK3R4, NDUFS2, CHRM1, IRS4, NDUFS8, PSMB4, PIK3CB, LPL, BACE2, GAPDH, INSR, WNT11, APBB1, FZD5, NDUFA12, ATG2B, WNT7A, KLC1, MT-ATP8, WIPI2, PSMA1, FADD, CASP7, BECN1, IDE, PSMB1, COX7B, APC, ITPR3, PSMD8, WNT1, ATP5PB, MT-ND4L, SLC25A4, PSEN1, FZD2, FZD8, UQCRB, MAPK10, NDUFV3, CYC1, PPP3R1, APAF1, ATP5MC3, WNT5A, WNT8A, WNT9A, PLCB4, FZD3, NDUFC2, DDIT3, NDUFA9, ITPR1, CAPN1, WNT3A, ATP2A3, NDUFB4, WNT5B, PSMC6, CYCS, PPP3CA, SDHB, TNF, CALM2, PSMD2, NDUFA6, SDHC, ADAM17, KIF5B, PIK3CA, ATF4, CACNA1C, IKBKB, PSMD7, ATP5MC1, ATG101, NFKB1, MAPK3, CASP9, AMBRA1, CALM1, CASP8, DKK4, PSMD12, PPP3CC, UQCRQ, PSMB3, BID, AKT1, CSNK2A1, BAD, GRIN2B, PSMD6, MT-CYB, TUBB6, TUBA1C, PSMA4, CDK5, CHRM3, NDUFS1, PSMC2, ATG14, FRAT2, COXFA4, UQCRH, ATG13, UQCR10, MAP2K2, WIPI1, GRM5, MT-ND4, CSNK2B, MAP2K1, TUBA1B, AXIN1, PSMB7, MCU, PLCB1, ATF6, PSMA2, PPID, XBP1, ULK1, FAS, NAE1, PSMA8, BRAF, IRS1, TUBB3, GRIN2A, BACE1, FZD4, PIK3R3, FZD6, ARAF, PIK3CD, PSMC3, TUBA4A, MT-CO1, PTGS2, GNAQ, COX8A, CASP3, PSMB2, NDUFV1, ATP5F1B, PSMD4, MME, RTN3, PSMD1, ERN1, PPIF, PSMA5, ATP5F1A, ADAM10, ATP5F1C, TUBB, WNT2B, MAPK1, NDUFB11, MT-ND5, IL1A, NDUFA11, DKK1, MT-ND3, AXIN2, ITPR2, KIF5A, NRBF2, SNCA, MT-CO2, AKT2, PLCB3, PSMB5, PIK3R1, GSK3B, VDAC3, CALM3, ULK2, RB1CC1, RYR3, PSMB6, EIF2AK2, PIK3R2, DVL3, MT-ND1, PSENEN, PSMD14
Column: pone.0329056.s004.xlsx-Cumulative-Compiled_list_of_AD_pathway_genes_targeted_by_selected_microRNAs_with_duplicates_removed

Genes (147): GSK3B, AXIN2, KLC2, TNFRSF1A, RAF1, WNT1, PSMD11, NRAS, IDE, PIK3CA, PTGS2, SLC25A4, NDUFA3, PSMB2, COX6B1, PSMD9, SLC25A6, UQCRFS1, NDUFS2, CASP8, TUBA1C, CYBB, SDHC, TUBA1B, GRIN2D, XBP1, UQCRQ, AKT3, PSMA2, MCU, MT-ND1, WNT3A, RB1CC1, PIK3R1, CASP3, COXFA4, ATG2A, MAP2K7, ATP5F1C, MAP2K2, FAS, MAPK1, ITPR1, CALM3, CASP7, PSMB5, NDUFA10, TUBB3, KIF5A, FZD8, PPP3R1, SNCA, EIF2S1, TUBB4A, MTOR, CSNK2A1, PSMD2, WIPI2, TUBB, ATG2B, VDAC2, PSMD12, LRP6, PSMC1, MAP2K1, ATF6, BACE1, PLCB3, KIF5B, DKK2, ERN1, RELA, PSMD4, MT-ND4, AKT2, WNT2B, PIK3CD, TUBB2A, MT-CO2, APC, PSMC2, ATP5MC3, CSNK1E, EIF2AK2, SLC25A5, KIF5C, INSR, TUBB4B, IRS2, CSNK1A1, SDHA, GAPDH, MT-CO3, CAPN2, IRS4, PSMD7, PSMC4, PSMA6, WNT9B, AGER, DVL3, COX7B, MT-ND2, ULK1, IL6, FZD9, CASP9, LPL, PSMA3, TUBA1A, PIK3CB, NDUFC2-KCTD14, ATP5F1B, RTN3, PIK3R3, TNF, WNT8B, VDAC1, KRAS, MT-ND5, ADRM1, CHUK, PPIF, PPID, ATP2A2, FADD, HRAS, MT-ND3, ATP5F1A, NCSTN, CYCS, MT-CO1, PIK3R2, UQCRC1, RTN4, ATG14, NDUFS5, FZD6, IRS1, APP, MAPK9, NFKB1, WNT4, NDUFA9, WNT5A, MT-ND4L, MT-ATP6
Column: pone.0329056.s004.xlsx-Cumulative-Unnamed_1

Genes (115): EIF2S1, PPIF, PIK3CA, TUBA1A, PPP3R2, MAP2K7, KIF5C, DVL2, BID, BACE1, INSR, NDUFA3, PPP3R1, VDAC1, BECN1, PPP3CA, WNT2B, RTN4, AKT2, MAP2K1, ULK1, WNT7A, WNT1, ULK2, NRAS, DKK2, ATG2B, MAPK8, WNT8B, ATG14, GRIN2B, CSF1, RAF1, ATP5MC3, WNT4, WNT9A, CSNK2A1, IDE, GSK3B, PSENEN, MAP3K5, KLC2, RELA, NRBF2, PSMA5, COX7A2L, DVL3, ATF6, WNT9B, FZD6, PLCB1, PIK3R3, TUBB6, WIPI2, APC, FAS, COXFA4, SLC25A4, PIK3R1, RB1CC1, SNCA, COX8C, TNF, GRM5, WNT3A, NOS1, FZD4, IRS2, GRIN2A, AKT3, GNAQ, CALM1, KIF5A, IKBKB, CALM3, CHUK, NDUFS4, FZD7, PIK3CD, ATP2A2, TUBA8, APP, ATG2A, LPL, BACE2, APAF1, ATG13, CSNK1A1, CASP8, PSMA1, MAPK1, CASP9, APC2, IRS1, KRAS, VDAC3, WNT10B, CHRNA7, GRIN1, GRIN2D, PLCB4, FZD3, LRP6, MAPK10, CASP3, AXIN2, TUBA4A, CHRM3, PIK3CB, MAPT, PSMB5, PSEN1, CDK5R1, PSMD7, AMBRA1
Column: pone.0329056.s004.xlsx-Cumulative-Unnamed_2

Genes (283): FZD7, LRP5, PSMB5, WNT10A, MT-ND5, ATP2A3, EIF2S1, MAPT, SNCA, VDAC2, PSMA4, AKT1, MAP2K7, NDUFC2-KCTD14, PLCB3, FZD8, CSNK1E, RELA, IL1A, FZD6, FZD5, PIK3R3, DKK2, TUBA1B, PSMB7, LRP6, IRS1, NAE1, CALM2, SLC25A5, BAD, KIF5A, ATP5F1C, NRBF2, PSMD7, GRIN2D, MT-CO2, GSK3B, TUBA1A, CHRNA7, ATG2A, NDUFB11, PIK3CD, ATP5PB, PSMD14, APAF1, ATP5PO, ITPR2, ULK1, KLC1, FAS, ATP5MC1, PSMC3, KIF5B, PSMA7, ERN1, UQCRFS1, NOX4, IL6, APBB1, COX6B1, PSMC2, WIPI2, FZD9, UQCRC1, MAPK1, CASP3, UQCRH, TUBB6, WNT5A, NDUFV1, ATG2B, FZD2, DKK1, FZD4, MT-CYB, VDAC3, WNT1, NCSTN, SDHA, HRAS, MT-ND4L, PPP3R1, DKK4, PPP3R2, PLCB4, PSMD11, TUBA1C, ATP5F1B, TUBB4A, MT-ND3, PSMA5, TNF, ATP2A2, BACE1, UQCR10, MT-ATP8, CASP8, NDUFV3, NDUFA9, PIK3CB, PSMA8, WNT8A, CSNK2B, COX7B, CYC1, PSMD8, ATF4, PSMD6, MT-ND1, WNT9B, DDIT3, MT-CO3, GRM5, PSMB3, SLC25A6, PPP3CA, ATG101, SLC25A4, FZD1, PSMB1, AXIN2, BACE2, PIK3R1, PPIF, KRAS, IL1B, PSMB2, IDE, IRS4, NDUFS5, GRIN1, TUBB2A, COX6B2, TUBA4A, MT-CO1, CHRM3, CALML3, TUBA8, IKBKB, RAF1, WNT5B, WNT8B, ITPR3, PSMD1, FZD3, MAP2K2, TNFRSF1A, PSMB4, CSNK2A2, PSMC1, NFKB1, NDUFA11, CAPN2, ADAM10, WIPI1, CACNA1C, MAP3K5, CSNK1A1, ATP5MC3, GRIN2B, ATG13, MTOR, ADAM17, CAPN1, TUBB3, UQCRQ, PIK3C3, PSMD4, NDUFA8, MCU, RB1CC1, NDUFC2, NDUFB4, GNAQ, ITPR1, MAPK9, ATP5F1E, CALM1, EIF2AK2, CDK5, ULK2, NDUFS4, CASP9, CALM3, MAPK10, PLCB1, PSMA3, AKT2, LPL, CHUK, PSMD2, CSNK2A1, APP, PSMC4, KLC2, APH1A, PSMA6, COX4I1, BID, SDHB, CDK5R1, PTGS2, IRS2, DVL3, XBP1, GAPDH, CYCS, VDAC1, PSEN1, MAP2K1, NRAS, MT-ND4, PIK3R4, COX5A, AGER, COXFA4, FRAT2, ADRM1, WNT7A, WNT9A, CSF1, PSMA2, LRP1, CTNNB1, FADD, PPID, NDUFA3, NOS1, CASP7, ATG14, CHRM1, PSMB6, WNT2B, WNT4, SDHC, APC, BECN1, MT-ND2, PSMD12, MME, ATP5F1A, NDUFA10, GRIN2A, DVL2, TUBB4B, COX7A2L, WNT3A, NDUFS8, APC2, ARAF, ATF6, COX8A, WNT10B, RTN3, PIK3R2, MT-ATP6, NDUFA12, NDUFS2, RTN4, MAPK8, PIK3CA, NDUFA6, KIF5C, PSMC6, TUBB, BRAF, COX8C, RYR3, PPP3CC, AKT3, CYBB, PSMA1, DVL1, AMBRA1, MAPK3, WNT11, INSR, PSMD9, AXIN1, PSENEN, UQCRB, NDUFS1
Column: pone.0329056.s004.xlsx-Cumulative-Unnamed_3

Paper: PMC12700384
